Paper: PMC9533993
Source: Rummagene, which extracts columns of genes from supplementary tables. Genes are given as human symbols even where the study used another organism, and not in the table's order.

Column: 41586_2022_5282_MOESM7_ESM.xlsx-24hr-dOrf8vWT-geneID
Caption: Gene ontology analysis of gene expression changes following SARS-CoV-2 infection of A549ACE cells
Genes (5): CELF4 EPGN LRP2 TFF3 USP44
